Paper: PMC5364584
Gene lists read by software from the paper's tables and supplementary files (Rummagene). Names were converted to human gene symbols, whatever the organism studied; row order is not kept.

Column: 12864_2017_3638_MOESM1_ESM.docx-0-Gene
Caption: were validated by qPCR. For qPCR analysis, total RNA from all cows (n = **1**)  Characteristics of gene-specific primers used for qPCR. (DOCX 17 kb)
Genes (24): CXCL14 PHLDA1 UAP1 GLCE CENPF PRR11 SAA4 CKAP2 KIF20A CCNL1 CCNA2 HMMR RRM2 ESCO2 SOCS3 TUBB STMN1 BUB1B MANF ECT2 BAG3 SPC25 DNAJB11 CENPA

Column: 12864_2017_Article_3638.nxml--Gene_symbol
Caption: mRNAs. Since the number of transcripts up-regulated was higher than that down-regulated, we validated 1**4**  Validation of microarray data for selected differentially expressed transcripts by qPCRGene symbolSTMN1ECT2CENPACENPFCKAP2PRR11KIF20ABUB1BRRM2ESCO2SPC25CCNA2HMMRTUBBGLCEMANFSAA4SOCS3PHLDA1HYOU1DNAJB11BAG3UAP1CCNL1CXCL14
Genes (15): SAA4 HYOU1 IRX3 CFHR2 SOCS3 HSPA5 WWC1 TBATA XBP1 SDF2L1 GADD45B ALX3 GLCE MANF PHLDA1

Column: 12864_2017_Article_3638.nxml--Unnamed_0
Genes (25): BAG3 CXCL14 ECT2 CCNA2 SPC25 MANF PRR11 TUBB UAP1 HMMR RRM2 STMN1 SOCS3 PHLDA1 SAA4 CKAP2 CCNL1 DNAJB11 BUB1B ESCO2 CENPF GLCE CENPA HYOU1 KIF20A

Column: 12864_2017_3638_MOESM2_ESM.docx-0-Ortholog_of_target_gene
Caption: prediction for the 9 differentially regulated miRNAs. Considering a cumulative weighted context++ score < −0.**2**  Predicted mRNAs of the highly conserved differentially regulated miRNAs including gene names, total and 8mer, 7mer and 6mer sites and cumulative weighted context++ score. (DOCX 298 kb)
Genes (167): HSPD1 MDFIC LDHAL6A PTHLH IGF2BP2 ATP5IF1 FKBP5 SLC15A2 IRF2BP2 CYP4F2 FAM111A SEM1 BLOC1S6 HLA-DQA1 EGFL6 DMP1 ETFRF1 PSPH KCTD1 TTLL3 MTFR1 ZNG1E NID1 CMC4 IL33 DGCR6 SALL1 ARG1 RGS21 FUT9 BIVM CYP2C18 TPD52L3 HSPE1-MOB4 MAGI2 ARL4A ACADL HECA KRABD4 ABCG2 CTSL NKRF DTD2 OR2B2 TMTC4 KCNJ16 CHGB C1GALT1C1 H2BW2 CXorf66 IFT88 SLC44A2 GAS2 DAZ4 IDNK CCDC59 NMUR2 KRTAP9-7 UBE2W SERINC4 STMN1 EEIG2 C1orf21 CCDC152 CYGB RAB39A CAMK2N1 POFUT4 ENAM MXRA7 TTC6 FGF1 FTCDNL1 TMF1 FOLR3 SPATA31A1 NT5C3A SOCS6 KICS2 ADAM12 ATG12 UBFD1 PAX3 SYCP2 SCAMP4 ODF2L C9orf153 ZNF197 PCDHB3 MYO3B PKIA MBIP ETV1 CCL28 PTPN22 PDGFD NECAB1 SPATA31A3 ELK3 CLDN1 GCSAML OR51E2 CCL15 CCR9 IL20RB VPS52 SCRG1 ASAH2B C4BPA EDNRA ZNF345 CHRNA9 PLXNC1 POC1B MT-ND4L GCH1 LGR5 CXXC4 MAGEA9B EIF2A LRRTM4 SKIC3 ZBED8 MIER1 SPATA31A7 KCNJ14 SPATA31A5 C11orf87 SLC16A14 MAMDC2 PPP3R1 NINL SPARCL1 NHLH2 RNF144B NCAPD3 DDIT3 ZNF383 EPS15 BLZF1 ACMSD RNF7 SPATA31A6 SUMO1 LPCAT2 SLC7A14 ANKRD30B CHRNA3 GLIPR1 HSD17B6 ECT2L SYNJ2 KIAA1143 MCF2 ZMAT3 SGMS1 MOB4 AICDA NKX3-1 CAPN2 CRISPLD1 RUMY1 HTR7 DLX4 GFRA1 GABPA ARID2

Column: 12864_2017_3638_MOESM2_ESM.docx-1-Ortholog_of_target_gene
Genes (351): BMP4 FAM43B LYRM2 EMP1 KALRN TMEM170A NHS COPS7A FOXO1 MEIS2 ACBD7 SH3BGRL ELOVL6 GABBR2 ZNF280B MACROH2A2 RNF128 ZBTB25 MAP4K3 PLEKHS1 CMBL IFI44 CYTH4 JPH4 KIF20A PROCR MDH1B ZFHX3 GPR6 IQUB CCDC102B H2BC18 TOMM5 RIMOC1 CHST4 CD82 KCNN3 SAMD12 CXCL14 AJAP1 TIFAB RPL7L1 MYO18A LAMP2 CDC26 ABHD17B DRD5 IL1RN PPP1R1C LATS2 A1CF TXN DNMT3A SMIM11 NMT2 PHLDA2 SELENOF GRID1 DTHD1 TMEM64 DHRS4L2 RAN HDX DLGAP4 KRIT1 DAND5 TSPYL6 TSEN15 PSTK C20orf173 MAN1C1 SLC1A2 ATP6V0D2 LIN7C CFAP119 ENPP5 PIM1 ELAVL4 MSTO1 CCL18 TENM2 PTAR1 AMZ1 TNFSF10 TMEM40 UGT2A2 SSBP4 TMEM229A PRMT3 PAPPA2 CTSE MOB4 PLGRKT BRINP2 TLR9 CCDC39 RSAD2 PLCXD3 RTN1 PSMB6 KSR2 PYURF IL12B URM1 CHEK2 MAFA POU5F1B NHERF1 RSU1 UCMA ZPBP SRP19 CHD1 JADE1 CELF5 TPH1 MMP20 B3GNT5 TMEM150C PRXL2C FBXO36 KCND2 IGF2 TMEM239 LHX1 NALF1 SPIN3 ARPP21 CDH20 MICU1 ITGAM ARL13B SCRG1 KDM4C TMED8 IGF2BP2 ANGPTL6 MYB TRIM64B WT1 ARCN1 RLIM KCNIP4 ZBTB4 ATP6V0E2 HOXC4 CWH43 ARV1 GABRB3 RSRP1 CDK2 DMC1 MLKL HNRNPUL1 ZFP1 SLC16A14 FAABTP CCNE1 BCL7B PINX1 SCML1 CHN1 NRXN3 TMEM106C BRS3 TNR KLF5 SGPP2 PLEKHH3 SPECC1 LRRC8C KDELR3 PARPBP DRC9 LIN28B MRGPRX2 CPNE4 ZNF764 TMEM126A MS4A14 PITX2 MAPK6 ZNF121 SYNJ1 GUCD1 HFE CAVIN4 H2AC6 ST6GALNAC3 SLITRK3 ARHGEF38 VSIG4 HNRNPA1 DZIP1 C17orf58 VSNL1 TGM5 RASGRP1 FOXP1 USP10 DCX INSL5 LRRTM4 UGT2A1 EIF3I TDRD6 C1QC PTP4A2 LCMT2 KBTBD4 ACOX1 GABRB1 MAB21L2 ZFY AMELY ZNF385D TLX1 TMED7-TICAM2 OR11A1 HOXA5 SOX12 FRMD4A KCNT2 FKBP1B MTF1 LAMP5 WNT2B HOXC9 NKAIN2 MYLK WDR6 TRIQK TLE1 FAM120A C1orf174 ISCU SDK2 NUP62CL TEX9 BRD4 DOC2A WBP1L AADACL4 GORASP1 TMEFF2 AMELX NXPE4 KLF7 EMC4 RAB27A PTPRD PPM1D ZNF662 RORB RABEP1 FAM168B CLVS1 KLF12 HAS2 ZKSCAN3 ERP27 TFEC TMEM17 EBF4 CALM1 MFSD6 FCGR2A CELF2 IFI16 AP1S2 MYL1 SPOP MYH10 DNASE1L1 MGAM FGF7 TMPRSS4 SLC10A7 ARHGEF9 H2AC13 MCEE UBQLN2 NCK2 TRIM42 ELAVL3 RBP5 NRAS UROC1 GLS2 TYW1B IL1A CREBRF ZFX TPT1 CELF4 DNAJB5 INHBA HMGA2 LCOR GJD3 RBFOX2 NPFFR2 PROX2 CAST LSAMP ZNF618 ACAA1 OR5H14 MZT1 MYO3B ARIH1 PSMC2 CAGE1 OR6C65 ZBTB2 PORCN VAPB SLC35F5 MTURN NAV3 KCNIP3 DYNLT5 HSPE1-MOB4 MAPRE2 SPATA2L PBX3 TBX15 CIMIP1 PAFAH1B1 ZNF616 PCDHA13 IRF2BPL NRXN1 GRB2 ARL8B CSNK1A1 TTLL9 MLEC EPAS1 GYPA KCNV2 LAMP3 NEUROD1 DCANP1 DTD1 KLK6 RBFOX3 ANKRD49 CNOT4 WDR20 CTXN2

Column: 12864_2017_3638_MOESM2_ESM.docx-2-Ortholog_of_target_gene
Genes (361): ZCCHC24 FLNB CACUL1 PTCH1 TANGO2 SLC25A43 BTBD7 PRPH2 CDON ERMP1 CDK5R1 RPL17-C18orf32 DDAH1 RASSF5 CTNND1 SETD6 MUC15 SGK2 GCLC GHR ACSS1 ATG16L1 FOXD1 ZDHHC7 VMA12 LRRC3B MPP1 ASAP1 BPNT2 FGF5 SCN8A CHD9 SUSD2 KCNAB1 ESPN PARPBP RRAD HES7 METTL25B PER3 RNF224 XYLT1 RUNX2 DHRS4 TTLL11 CHST10 PRIMA1 IMPDH1 MFAP2 SH3BP5L WDR26 DLX3 FAM217B TRIM39 NEIL2 GALNTL6 FJX1 SLX4 FANCE BDP1 SEC14L4 KCNJ12 MACROD2 C17orf107 UPK3A LCE3E SLC25A24 OTX1 TUB ITGB6 ITGA7 RNF146 MCC DAND5 DCTD ZMPSTE24 MYO18B EIF3C LIMA1 DNAAF19 ACSL5 IP6K3 HOXD3 TMEM100 LIN28B DUSP7 ONECUT3 PFKFB2 ISM1 COLQ PRX ACOXL ZNF143 GNA11 ZIC4 TBPL1 NRARP FN1 RBSN LIPH C11orf96 PDE4D BIN1 MN1 PCK1 CFAP410 RHBDF1 ZFP36L1 PKD1 MARF1 PIK3CG PRKRIP1 PALLD CHEK2 AKAP12 MFAP4 AGK TRABD2A ANK1 ATP6V1G2 MAP3K9 SSBP3 INSC SERPINB9 SLC6A1 CD276 KCNS3 ATXN7L3 MAL2 RBFOX1 IQCE DLGAP3 FBLIM1 TUBB1 NIPAL3 CYP4B1 MAFG GATA4 TESK2 MYBPC2 FAM227A SPNS2 PPCDC ABCB9 PHF2 COG4 TNFRSF8 DLG2 ABCC12 SLC1A4 SYPL2 SGCA SGSM1 PDE3A TFPI HAPLN2 METTL8 BOC AP3M2 SH2D1B CDKL5 CWC25 ANOS1 INKA2 UBE2Z MARCHF4 RPS6KA2 THSD7A C12orf76 RAB42 COL8A2 POFUT1 PCDH1 ANGEL2 TGFB1I1 ZNF436 RSPO4 MTCH1 CFAP298 FOXQ1 KCNS1 AQP8 MICAL3 SCN2B ANKRD52 MLANA ASH2L FGF9 CCND2 F11R VPS39 PML FKBP14 SRGAP3 GPR146 KIF3C CLDN9 PRMT8 LALBA PLEKHH1 NAGPA SPMIP4 SPAG11B P2RY13 ATG9B SULF1 ADGRG1 PRRT2 UBXN2A RAB11A RAB5A PHETA2 TENT4A TNFSF8 DERL3 HECTD2 PRRC2B NR5A1 KREMEN1 RRAS SPATA13 NRGN ST3GAL5 DNAJB6 FCRLB HERC3 ADGRG5 TMEM107 EIF3H RNF182 ENTR1 GRAMD4 GPR107 TMEM266 TSPYL2 RTN4RL2 VEGFA CAMK4 PRKCA EPHA1 ERN2 CXCL8 KIAA1549 MIDEAS SIGLEC5 CHMP6 ZNHIT6 PMEPA1 ARFGEF2 CDH24 SIDT1 SLC24A4 SEC31A LYL1 CYB5R1 NRF1 KDF1 S100A7A PRELID2 SPATS1 PPP1R13B CIMIP5 FOXJ3 MYH9 DHRS4L2 WIZ OSBPL5 MECP2 UTP25 ABCC5 RNF122 BRSK2 HSPB2 GUCY2C CMPK2 TLR6 ITGB5 SOX1 EPHA4 FOXI2 HPRT1 CYB561D1 RBM20 SCML2 GJB4 GIPC3 MIGA2 NFIA SPHK2 XPNPEP2 PRR29 SPRED2 AMT GDA ITGA2B OR6K2 FOXN3 GP2 CLVS1 PHKA2 C3orf80 FOXN4 NEURL1B ADAM11 DCT SUMF1 NSMAF SIK2 KCTD15 ZNF398 TMEM201 TAB1 ZBTB21 TRPV2 RAB30 CCDC62 KCNIP1 C1orf198 CYP8B1 ZMAT2 COG3 GLI2 RTF2 GPR26 COG5 SEPTIN5 MED29 EIF3CL CYB561A3 RAB3D GPRIN2 NUTF2 BCL2 ACOT7 C10orf105 CTBS OSCAR GRAMD1B TSEN34 RAX PIERCE1 TIMP4 TAFA3 ADAMTS2 KRT77 GCSAM CZIB CLVS2 OTUD4 ZNF24 BCR XCR1 SERHL2 KISS1 WNT9A ZNF213 PNO1 HSF4 DUSP1 KCNJ10 HS3ST3A1
